Paper: PMC13691783
Gene lists read by software from the paper's tables and supplementary files (Rummagene). Names were converted to human gene symbols, whatever the organism studied; row order is not kept.

Column: v1.xml-Table_1-Gene
Genes (11): BCL9 PTCH1 KMT2D MCAT RNF43 FANCM JAK1 KMT2C PRKDC TP53 FLCN

Column: jitc-14-10-s001.docx-2-Table_S3_The_difference_of_the_genomic_alterations_between_stages_I_II_and_III_IV_of_MSI-H_colorectal_and_gastric_cancer
Genes (17): FLCN CIC PTCH1 KMT2D PTEN PRKDC JAK1 MSH6 NBN BCL9 SPEN TP53 KMT2C MSH3 SETD2 FANCM RNF43
